Paper: PMC9522470 (part 1 of 2)
Source: Rummagene, which extracts columns of genes from supplementary tables. Genes are given as human symbols even where the study used another organism, and not in the table's order.

Column: DataSheet4.CSV--SYMBOL; DataSheet4.CSV--ENSEMBL
Caption: Click here for additional data file
Genes (155): ABHD6, ACSBG1, ALDH2, ARF3, ARHGAP10, ARL14, ATP2B4, ATRX, B4GALT3, BAMBI, BEST1, BMP6, BMPR1A, BRD8, BRPF1, BTRC, CALHM2, CAMP, CBFB, CCDC71, CCDC86, CCL5, CCNJ, CCT3, CD37, CENPI, CES2, CFL1, CH25H, CHRNA5, COG7, CORO2A, CS, CST7, CSTB, CYC1, DFFA, DIAPH3, DNMT1, DRC9, ELANE, EMD, ETV6, FAM120A, FGF13, FTL, FZD6, GMNN, GOLIM4, GPR132, GSN, HCK, HLA-B, HYAL2, ICAM1, IMPA2, INHBA, INHBE, INPP5B, KLF3, KRT85, LGMN, LILRB2, LMO4, LRP10, LRRFIP1, MAGEL2, MAPKAPK3, ME1, MELK, MIA2, MLF2, MORC2, MRPL48, MT1H, MTMR14, MTX1, MYL9, MYLK3, NDE1, NDUFA1, NFIB, NIT1, NKG7, NKIRAS2, OLA1, ORAI3, OTC, P2RX7, P2RY1, PCGF1, PDLIM1, PDSS2, PDZK1IP1, PDZRN4, PEX10, PIM1, PKIA, PLAGL1, PLD3, PPP2R1A, PREB, PRKCQ, PRPF19, PSAT1, RAB3D, RABGAP1, RASGRP1, RAVER2, RBM41, RCE1, RHOG, RNF122, RNPEP, RXRA, SCAMP2, SIGLEC1, SIGLEC9, SLC12A6, SLC19A1, SLC1A5, SLC20A1, SLC24A1, SLC24A3, SMARCD2, SND1, SNRPA, SPC25, SS18, SUMO4, SYK, SYNGR2, SYNM, TAF10, TBC1D2B, TFPI, TIMP1, TLE3, TM9SF4, TMEM11, TNC, TPM1, TRDN, TSEN34, TSPAN9, TUBB2A, TXN2, UBAP2, UBB, USP18, VPS53, ZEB1, ZMYM3, ZNF574, ZNF84

Column: DataSheet1.CSV--x
Caption: Click here for additional data file
Genes (1493): AASDHPPT, ABCA2, ABCA7, ABCB6, ABCB8, ABCC10, ABCC2, ABCC6, ABCC8, ABCD4, ABCE1, ABHD8, ABI1, ACAA1, ACACB, ACAD10, ACADM, ACAP1, ACAT1, ACBD3, ACBD4, ACE, ACHE, ACIN1, ACOT13, ACOT7, ACP6, ACR, ACSL4, ACTG2, ACTL8, ACTN2, ACTR2, ACTR3, ADAM10, ADAM11, ADAM20, ADH1B, ADI1, ADM2, AEBP1, AGA, AGER, AGFG2, AGL, AGTPBP1, AHDC1, AHNAK2, AK2, AKAP8, AKAP8L, AKR1C4, ALDH5A1, ALG8, ALKBH4, ALOX5AP, ALPI, ALS2CL, AMD1, AMN, AMT, AMZ2, ANAPC10, ANAPC2, ANKMY1, ANKRD11, ANKRD46, ANKRD7, ANKZF1, ANXA1, ANXA13, ANXA7, AOX1, AP1G2, AP3S1, AP4S1, APAF1, APBB1, APC, APOBEC3G, APOOL, APP, APPL1, AQP2, ARAP1, ARB2A, ARF4, ARF6, ARFGAP1, ARFGAP3, ARFIP1, ARFIP2, ARFRP1, ARHGAP19, ARHGAP4, ARHGAP5, ARL1, ARL6IP1, ARL6IP5, ARMC1, ARMC6, ARMC9, ARPP19, ARTN, ASCC1, ASF1A, ASL, ASNSD1, ASXL2, ATF1, ATG3, ATG4A, ATP2B2, ATP6AP2, ATP6V0E1, ATP7A, ATP9B, ATXN2L, AZI2, AZIN1, B2M, B3GALT4, B3GAT3, B3GNT4, B4GALT2, B9D2, BAZ1A, BBS10, BBX, BCAM, BCAN, BCAP29, BCCIP, BCL10, BET1, BIN1, BLZF1, BMP1, BMP2K, BMPR2, BNIP3, BPGM, BRCC3, BRD9, BRF1, BTK, BTNL2, BTNL3, BZW1, BZW2, C11orf58, C1GALT1, C1GALT1C1, C1R, C1orf159, C3orf18, C5orf15, C5orf22, C6orf15, CA7, CA9, CAB39, CABIN1, CACNA1F, CACNA2D1, CACNG4, CAD, CADPS, CAMK2B, CAND1, CAPN10, CAPZA1, CAPZA2, CARD10, CARD14, CASP1, CASP4, CASR, CAST, CCDC106, CCDC47, CCDC57, CCDC59, CCDC6, CCDC9, CCDC90B, CCHCR1, CCIN, CCK, CCL11, CCL20, CCN1, CCN4, CCN5, CCNC, CCNG1, CCNL2, CCNO, CCPG1, CD320, CD46, CD55, CD70, CD86, CDC123, CDC37, CDC50A, CDH11, CDH2, CDH4, CDK5RAP3, CDK8, CDKN1B, CDKN2A, CELA3B, CELSR3, CENPA, CENPT, CEP250, CEP57, CEPT1, CETN2, CETN3, CFAP410, CGA, CGREF1, CHAD, CHCHD3, CHD3, CHIC2, CHMP5, CHORDC1, CHPF, CHRD, CHRNB2, CHRND, CHST10, CHST12, CIRBP, CKAP2, CKM, CKMT2, CKS2, CLCN1, CLDN11, CLDN15, CLDN18, CLDND1, CLEC4E, CLIC4, CLINT1, CLIP3, CLK2, CLK3, CLN8, CLSPN, CLSTN3, CLTB, CMAS, CNIH3, CNIH4, CNNM3, CNOT8, CNTN2, COIL, COL11A2, COL13A1, COL19A1, COL7A1, COMMD8, COPB1, COPB2, COPS2, COPS3, COPS4, COPS6, COQ10B, CORO7, COX7A2, CP, CPD, CPLX2, CPNE3, CPPED1, CPSF1, CRABP2, CRCT1, CREB1, CREBL2, CREBZF, CRELD1, CRIPT, CRLF1, CRLF3, CRMP1, CRNKL1, CRNN, CRTC1, CRYBA2, CRYBB1, CRYGC, CSDC2, CSDE1, CSE1L, CSGALNACT2, CSK, CSNK1D, CSNK1G3, CST5, CTBP2, CTBS, CTNNA1, CTNNB1, CTRB2, CTRL, CTSS, CUBN, CUEDC1, CUL7, CWF19L1, CXCL10, CXCL14, CXCR4, CXXC1, CYP39A1, CYP3A43, CYP4F12, CYSLTR1, DAD1, DBN1, DBR1, DCHS2, DCK, DCTN6, DCUN1D1, DDX51, DDX60, DECR1, DEF6, DEK, DENND4A, DENND4B, DERL1, DERL2, DGKI, DGKZ, DGUOK, DHRS3, DHRS7, DHX29, DHX30, DIABLO, DIP2C, DLD, DMPK, DNAH6, DNAJB2, DNAJB9, DNAJC8, DNALI1, DNASE1, DNASE2B, DNM2, DNMT3A, DNTTIP2, DOCK3, DPM1, DPYSL2, DR1, DRC11, DRD5, DSCAM, DSE, DTNA, DTX3, DUS1L, DVL2, DYM, DYNC1LI1, DYNLL1, DYNLT3, E2F3, E4F1, EAPP, EBAG9, ECE2, ECHDC1, EEA1, EEF1E1, EFCAB6, EGFL7, EGFR, EGR4, EHD2, EHMT2, EID1, EIF2B5, EIF3B, EIF3H, EIF3M, ELK3, ELK4, ELMO3, ELOVL2, ELP4, EMILIN2, EML3, EMX1, EN1, ENGASE, ENO3, ENOX2, ENPP3, ENTPD3, ENTPD6, ENY2, EPB41L4A, EPHA2, EPHB1, EPHB6, EPN1, EPS8L1, EPS8L2, ERAP1, ERH, ERI2, ERLIN1, ESD, ESRP1, ESRRA, ETFA, ETFDH, EVI2A, EVI2B, EXOC3, EXOC5, EXOSC8, F11, FAAH, FAM131B, FAM3A, FANCA, FAR2, FASTK, FASTKD3, FBXL18, FBXL5, FBXL6, FBXL8, FBXO31, FBXO5, FCER2, FEM1C, FEV, FEZ1, FGA, FGB, FGF17, FGF18, FGF6, FGFBP1, FGFR2, FHIP2B, FJX1, FLAD1, FNDC3A, FNDC8, FOXA2, FOXC1, FOXC2, FOXD1, FOXD2, FOXF2, FOXH1, FOXL1, FOXN1, FOXN2, FPGS, FRMD8, FSCN2, FSTL3, FXYD3, G3BP1, G3BP2, GABBR1, GABPA, GABPB1, GABRA1, GABRA2, GABRD, GAK, GALNT1, GALNT3, GALNT7, GALT, GAS2, GAS6, GATA4, GCA, GCAT, GCK, GCM1, GDAP2, GDF2, GDF3, GDPD5, GET1, GFRA4, GGT5, GHRHR, GIMAP6, GIN1, GIPR, GJB4, GJC2, GLIPR1, GLO1, GLRX, GLS2, GLT8D2, GMEB2, GNMT, GNPTAB, GOLGA1, GOLGA5, GOLGA7, GOLPH3, GOLT1B, GOSR1, GPATCH3, GPC1, GPN1, GPN3, GPR135, GPR17, GPR25, GPR32, GPR4, GPR65, GPRC5A, GRIA1, GRIK2, GRK6, GRM4, GSDMD, GSG1, GSTA4, GSTM3, GTF2A2, GTF2E1, GTF2H1, GTF2H5, H2AZ1, H2BC12, H2BC5, HADHB, HAP1, HAT1, HAVCR1, HCCS, HCRTR1, HDAC5, HDAC6, HDAC7, HDDC2, HEBP2, HEMK1, HERPUD1, HEXIM1, HEYL, HGFAC, HGS, HHAT, HIPK1, HK3, HLF, HMG20B, HMGA1, HMGB2, HMGCR, HMX1, HNMT, HNRNPA0, HNRNPK, HOXA3, HOXA4, HOXB1, HOXB7, HOXD11, HPRT1, HPS4, HPX, HS2ST1, HSD11B1, HSD17B11, HSD17B4, HSD17B8, HSDL2, HSF4, HSPA13, HSPA14, HSPA4, HSPA5, HSPBP1, HTATIP2, HTR3A, HYAL1, IBTK, ICAM5, ID4, IDH1, IDUA, IER3IP1, IFI16, IFIH1, IFIT3, IFIT5, IFNGR1, IGFALS, IGFBP2, IGFBP3, IGFBP5, IL10RB, IL12A, IL13, IL17RB, IL18, IL36R, ILF2, IMPG1, ING3, INO80B, INPP5E, INTS12, IPO4, IPO7, IRAK1, IRAK3, IRF2BP1, IRF3, ISOC1, ISYNA1, ITGA10, ITGAV, ITGB1, ITIH4, JRK, JRKL, JUND, KARS1, KAT2A, KATNB1, KCNH1, KCNIP2, KCNJ5, KCNK7, KCNMB2, KCNN2, KCNN3, KCTD13, KCTD15, KDM6A, KEL, KHDRBS2, KIAA0319, KIF1A, KIF5B, KLF8, KLHDC4, KLHL25, KLHL3, KLHL9, KLK14, KLK8, KLKB1, KMO, KPNA3, KRCC1, KRT18, KRT33A, KRT36, LACTB2, LAMC3, LAPTM4A, LCMT2, LDB1, LDB2, LDHB, LETM1, LHX3, LIMD2, LIME1, LIMS2, LIN7C, LMBR1L, LNPEP, LPAR2, LPCAT1, LPO, LRCH4, LRRC23, LRRC40, LSM1, LSM3, LSM5, LSM6, LSR, LTB4R2, LTBP3, LUC7L, LY6G6C, LY96, LYPLA1, LYPLA2, LZTR1, MAB21L4, MACROD1, MAGED2, MAL, MAN1A1, MAN1C1, MAN2A2, MANEA, MANSC1, MAP2K2, MAP3K10, MAP3K6, MAP4K1, MAP6D1, MAP7D1, MAPK4, MAPK8IP2, MAPK8IP3, MAPK9, MARCKSL1, MAST1, MAT2B, MBIP, MBNL2, MCM7, MCTP1, MDC1, ME2, ME3, MED1, MED13, MED17, MED28, MED6, MED7, MEF2C, METAP1, METAP2, MFAP3, MFSD1, MGP, MICALL2, MINPP1, MIS12, MKS1, MLH1, MLXIPL, MMADHC, MMP17, MMS19, MMUT, MNDA, MORC3, MOSPD1, MPG, MPZL2, MRPL12, MRPL13, MRPL17, MRPL18, MRPL19, MRPL3, MRPL44, MRPS10, MRPS30, MRS2, MS4A6A, MSR1, MST1R, MT1M, MT3, MTF2, MTG1, MTHFD2, MTRR, MTSS2, MUC1, MUS81, MUSK, MUTYH, MXD3, MYB, MYBPH, MYL12A, MYO15B, MYO19, MYO1F, MYO9B, MZF1, NARS2, NAT1, NAT9, NCK1, NCOA2, NCOA4, NCOR2, NCR2, NDUFA2, NDUFA6, NDUFA8, NDUFB5, NDUFB6, NECAB3, NEIL3, NEK7, NEUROD6, NEUROG1, NEUROG3, NFATC2IP, NFE2L2, NFKBIL1, NFRKB, NFU1, NHLRC2, NIPA2, NISCH, NKAIN1, NLGN3, NLRP1, NMD3, NME3, NMI, NNT, NOC4L, NOLC1, NOSIP, NOTCH4, NPAT, NPHP4, NPPA, NPR1, NR1D2, NR1I2, NR2F2, NRAP, NRIP1, NRTN, NRXN2, NSF, NSL1, NT5C2, NTRK1, NTSR2, NUBP1, NUMA1, NUP153, NUP43, NUP54, NUSAP1, NXF1, NXPH4, NXT2, OAS1, OAT, OAZ1, OBSCN, OGFOD2, OR2H1, OR2W1, OSBPL7, OSBPL8, OSBPL9, OVGP1, P2RX2, P4HA1, P4HTM, PABPN1, PACRG, PACS2, PADI1, PAK1IP1, PAK2, PAK3, PALB2, PAN2, PANK3, PAOX, PAPOLA, PAPPA2, PARD6A, PARK7, PAX3, PAX7, PBXIP1, PC, PCDHB6, PCGF2, PCNA, PCNT, PCOLCE, PCSK2, PCSK7, PCTP, PCYOX1, PDAP1, PDHX, PDS5A, PEX12, PEX13, PEX16, PGC, PGLS, PGRMC1, PGRMC2, PHACTR2, PHEX, PHKA1, PIERCE1, PIGB, PIGK, PIK3CA, PIK3CB, PIK3R1, PIP4K2B, PITX2, PITX3, PJA2, PKMYT1, PKNOX1, PLA2G6, PLA2G7, PLCB2, PLD2, PLEKHA6, PLEKHF2, PLEKHG6, PLN, PLSCR1, PLVAP, PLXNA1, PMAIP1, PMPCB, PNKP, PNPLA2, PNPLA6, PNPO, PODXL2, POLE, POLE3, POLG, POLM, POLR2B, POLR2G, POLR2K, POMP, POMT1, POP4, POT1, POU3F1, PPFIA2, PPIB, PPM1F, PPOX, PPP1CB, PPP1CC, PPP1R12A, PPP1R12B, PPP2CA, PPP2R2B, PPP2R5B, PPP3CA, PPT1, PRCP, PRDM11, PRDM13, PRDM8, PRDX3, PRG3, PRKCE, PRKCG, PRKD2, PRMT7, PRNP, PROC, PRPF6, PRPS1, PRPS2, PRR14, PRRG2, PSMA2, PSMA3, PSMA4, PSMB3, PSMC2, PSMD10, PSMD11, PSMD14, PSMD5, PSORS1C2, PSTPIP1, PTCH2, PTER, PTGDS, PTGER1, PTGES2, PTP4A1, PTPN11, PTPN14, PTPN22, PTPRC, PTPRK, PURA, PYGM, PYY, QPCT, QTMAN, QTRT1, R3HDM1, RAB14, RAB17, RAB1A, RAB27A, RAB31, RAB33B, RAB5A, RABEP2, RAD21, RAD23B, RAD52, RAI1, RAI14, RALGDS, RAMP3, RAP1A, RAP1B, RAPGEFL1, RARS1, RASGRP2, RASL11B, RASSF7, RASSF8, RB1, RB1CC1, RBBP4, RBBP9, RBM10, RBM22, RBM42, RBM7, RBMS1, RBP4, RC3H2, RCC1, RCHY1, RCN3, RCVRN, RDX, REC8, RECK, RECQL5, REEP2, REG3A, RELB, REN, REPS1, RFC2, RGL2, RGR, RGS11, RGS12, RGS4, RGSL1, RHOD, RHOT2, RIGI, RIMS1, RIMS3, RIN2, RIOK2, RIPK2, RLIG1, RMI1, RNASEH2A, RNF114, RNF123, RNF126, RNF14, RNF216, RORC, RP2, RPAP3, RPL36, RPL3L, RPP14, RPP30, RPS29, RPS6KA3, RPS6KA4, RRAGC, RRM1, RRP1, RSL24D1, RTEL1, RXFP3, S100A8, SACM1L, SAFB2, SAMD9, SAMSN1, SAR1B, SARM1, SART1, SBF1, SBNO2, SCAMP1, SCAP, SCARA3, SCCPDH, SCFD1, SCGB2A2, SCN10A, SCN5A, SCN9A, SCNN1D, SCO2, SCPEP1, SCRN3, SCTR, SDF4, SDHB, SDHC, SDHD, SEC14L4, SEC22B, SEC23A, SEC24A, SEC24B, SEC24D, SEC31A, SEC31B, SEC61G, SEC62, SEC63, SECISBP2L, SEL1L, SEMA3B, SEMA4G, SEMA5A, SEMA6A, SEMA6C, SERINC1, SERPINI2, SET, SF1, SFI1, SFTPB, SGMS1, SGSM2, SGSM3, SH2B1, SH3BP2, SH3TC1, SHH, SHOC2, SI, SIAH1, SIGIRR, SIM1, SIN3B, SIRT1, SIRT5, SIRT7, SKIC2, SKIC3, SKIC8, SKP1, SKP2, SLC10A1, SLC12A5, SLC13A2, SLC16A4, SLC1A6, SLC22A13, SLC22A14, SLC25A24, SLC2A2, SLC30A6, SLC31A1, SLC35A1, SLC35A3, SLC35A5, SLC38A10, SLC38A2, SLC39A6, SLC44A4, SLC4A3, SLC4A5, SLC4A8, SLC6A1, SLC6A8, SLC6A9, SLC7A8, SLC9A2, SLCO4C1, SLIT1, SLIT3, SMARCE1, SMG5, SMG6, SMNDC1, SMO, SNAP23, SNAPC5, SNCAIP, SNED1, SNRNP70, SNTA1, SNX16, SNX2, SNX4, SOAT1, SOD3, SORBS3, SOS2, SOX10, SOX11, SPAST, SPDEF, SPPL2B, SPRR1A, SPSB3, SPTAN1, SPTBN4, SRD5A2, SRGN, SRP54, SRP72, SRRM2, SSB, SSBP3, SSH3, SSR1, SSR2, SSR3, SSTR1, ST3GAL6, ST6GAL1, ST8SIA2, ST8SIA3, STAB1, STAG2, STAG3, STAM2, STC2, STIL, STK11, STK38L, STUB1, STX12, STX2, STX8, STXBP3, SUB1, SUCLA2, SUPT4H1, SYCP1, SYDE1, SYMPK, SYN2, SYNCRIP, SYNJ1, SYPL1, TAC3, TACR3, TAF12, TAF1C, TAF5L, TAF7, TAGLN, TAOK2, TAS2R9, TASL, TBC1D15, TBC1D17, TBL1XR1, TBPL1, TBX21, TBX4, TBX6, TCF12, TCF15, TCIRG1, TCOF1, TDG, TEAD3, TECTA, TERF2IP, TERT, TFAP4, TFB2M, TG, TGM1, TGS1, THAP1, THBS3, THOC7, THTPA, TIPRL, TLE4, TLR1, TLR7, TM2D3, TM9SF2, TM9SF3, TMC6, TMCO1, TMED2, TMED5, TMEM106B, TMEM123, TMEM127, TMEM14B, TMEM33, TMEM38B, TMEM59, TMEM59L, TMEM70, TMEM9B, TMT1A, TMX1, TNFAIP2, TNFAIP6, TNFAIP8, TNFRSF4, TNFSF10, TNK2, TNKS2, TNPO2, TNR, TOB1, TOMM20, TOP3B, TOR1AIP1, TOR1B, TP63, TP73, TPH1, TPO, TPPP, TRABD, TRAF4, TRAM1, TRAPPC3, TRIM13, TRIM17, TRIM24, TRIM3, TRIM45, TRIM5, TRIP12, TRIP6, TRMT1, TRMT2A, TRMT5, TRMU, TROAP, TRPM2, TSFM, TSG101, TSLIG3A, TSN, TSNAX, TSPAN1, TSPAN31, TSPAN32, TSPYL1, TSPYL4, TTC31, TXNDC15, TXNDC9, TYK2, UAP1L1, UBA3, UBE2D3, UBE2V2, UBE2W, UBE4A, UBTF, UBXN7, UBXN8, UCHL1, UCHL5, UCKL1, UCN, UCP3, UEVLD, UFC1, UGDH, UGP2, ULK1, UNKL, UQCRB, UQCRC2, USP1, USP10, USP13, USP39, USP8, VBP1, VEGFB, VENTX, VILL, VLDLR, VNN1, VPS26A, VPS4B, VRK1, VRK2, VWA1, WDR41, WDR44, WDR59, WDR62, WDR7, WIPF1, WNK1, WNT2, WNT4, WSB2, XBP1, XDH, XPOT, XRCC4, XRCC5, YAF2, YIPF5, YJU2B, YPEL5, YTHDF2, YTHDF3, YWHAQ, ZBTB11, ZBTB17, ZBTB22, ZBTB32, ZBTB48, ZBTB6, ZBTB7A, ZCCHC10, ZCCHC2, ZCCHC8, ZCWPW1, ZDHHC13, ZFAND1, ZFYVE9, ZGPAT, ZMIZ2, ZMPSTE24, ZMYND10, ZNF140, ZNF143, ZNF146, ZNF165, ZNF180, ZNF217, ZNF219, ZNF22, ZNF276, ZNF277, ZNF282, ZNF335, ZNF350, ZNF408, ZNF426, ZNF468, ZNF512B, ZNF589, ZNF652, ZNF692, ZNF76, ZNF771, ZNF839, ZNHIT1, ZNHIT2, ZNHIT3, ZWILCH, ZXDB, ZXDC

Column: DataSheet2.CSV--SYMBOL
Caption: Click here for additional data file
Genes (1318): AACS, AADAC, ABCC5, ABCG5, ABHD11, ABHD4, ABL1, ACADS, ACAT2, ACD, ACE2, ACTL7A, ACTN1, ACTR6, ADAM15, ADAM18, ADAM7, ADAMTS1, ADAMTSL4, ADAP1, ADCY9, ADIPOQ, ADRA2B, AFF2, AFG3L2, AFM, AFP, AGPAT4, AGTR1, AHSA1, AIFM1, AIM2, AIP, AKAP10, AKR1D1, AKTIP, ALB, ALDH1B1, ALG9, ALK, ALLC, ALPK1, ALPK3, AMBRA1, AMMECR1, AMOTL2, AMPD2, AMPD3, ANGPT2, ANGPT4, ANGPTL2, ANKMY2, ANKRD55, ANP32E, AOC2, AP1S1, AP2S1, AP3M2, APBB2, APH1A, APIP, APLP1, APOF, APOH, APOL6, APOM, AQP5, AREG, ARF5, ARGLU1, ARHGAP11A, ARHGAP26, ARHGEF11, ARHGEF2, ARHGEF7, ARID3B, ARL3, ARL4A, ARL4C, ARMC8, ARMCX1, ARSJ, ART3, ART4, ASGR2, ASPA, ASXL1, ATAD2B, ATG10, ATM, ATP13A2, ATP1B2, ATP2A1, ATP7B, ATPAF2, ATXN7, AUH, AUP1, AURKA, AVEN, AVPR2, B3GNT2, B4GALNT1, B4GALT7, BAALC, BAD, BAIAP2, BANP, BASP1, BATF, BBOX1, BCL11B, BCL7B, BHMT2, BIN3, BLOC1S1, BLTP2, BMP4, BMP7, BNC2, BRD4, BRF2, BRS3, BSDC1, BSN, BTBD3, BTC, BTG4, BTN1A1, BTN2A1, C14orf132, C1QA, C1S, C3orf52, C5, C6orf62, C8G, CA3, CAB39L, CABP2, CACNG2, CACYBP, CALCR, CALM1, CAPRIN2, CASD1, CASP2, CASP7, CASS4, CAV2, CBFA2T2, CBFA2T3, CCDC102B, CCDC70, CCDC87, CCDC91, CCDC93, CCL1, CCL13, CCL16, CCL22, CCL23, CCL27, CCNA2, CCNL1, CCR9, CCT6A, CD207, CD209, CD9, CDADC1, CDC25C, CDC42EP1, CDC42EP4, CDC6, CDH19, CDH6, CDK5RAP1, CDKAL1, CDKL5, CDO1, CDON, CEACAM1, CENPE, CEP290, CEP97, CER1, CERK, CFI, CFTR, CHAC1, CHAF1A, CHD1L, CHGB, CHKA, CHP2, CHRNA1, CHRNA9, CHRNB1, CHRNB3, CHST11, CHST7, CKAP5, CLASP1, CLCNKB, CLDN17, CLEC11A, CLEC4M, CLGN, CLIC5, CLMN, CLPP, CLUL1, CMPK1, CNGA1, CNGA3, COASY, COCH, COL21A1, COL4A6, COL9A1, COLEC10, COPZ2, COQ2, COQ6, COX11, COX7B, CPA4, CPEB1, CPLX3, CPM, CPN2, CPSF4, CRB1, CRISPLD2, CRP, CRTAM, CRY1, CSF3, CSRP1, CST6, CTNNA2, CTPS2, CTSZ, CUX1, CUZD1, CX3CL1, CXADR, CXCL6, CXCL9, CYB561, CYB5R1, CYB5R2, CYBA, CYP19A1, CYP1A1, CYP2C18, CYP2F1, CYP2J2, CYP3A4, CYP4F2, CYP4F3, CYP7A1, DAGLA, DAPP1, DAXX, DBP, DCAKD, DCHS1, DCPS, DCT, DCX, DDB2, DDX3X, DDX3Y, DDX49, DEFA4, DEFB1, DENND3, DFFB, DGKG, DHCR24, DHDDS, DHRS2, DHX16, DIO1, DKK2, DKK3, DLG2, DMBT1, DNAJB4, DNAJC1, DNAJC16, DNAJC28, DNAJC7, DNASE1L3, DNTT, DOCK1, DOCK6, DOK2, DPH2, DPH5, DPM2, DRC8, DSG1, DUSP1, DUSP14, DVL1, DYRK2, DZIP3, E2F4, E2F6, ECM2, EDA, EDA2R, EDEM1, EDEM2, EDN2, EFHC1, EFHD2, EGR2, EHD3, EHF, EIF1AY, EIF1B, EIF2AK2, EIF4E, EIF4G3, ELF5, ELOVL4, EML1, EMP2, ENSA, ENTPD2, EP300, EPB41L3, EPHA3, EPHX3, EPM2A, ERBB3, ERC1, ERCC2, ERCC6, ETFB, EWSR1, EXOSC5, EZH2, EZR, F13A1, F2R, F8, FABP7, FADD, FAH, FAHD2A, FAM163A, FAM168B, FAM53C, FAM8A1, FARS2, FARSA, FASTKD1, FBRS, FBXW10B, FBXW7, FCER1A, FCGRT, FDPS, FFAR2, FGD2, FGF1, FGF23, FGF3, FGFR1, FHL5, FIBP, FICD, FKBP2, FKBP9, FLCN, FLII, FLNA, FLRT1, FMO3, FMO4, FN3KRP, FNBP4, FOXA1, FOXJ1, FOXM1, FOXO1, FOXO4, FRK, FRMD1, FSCN3, FSTL4, FUT1, FUT2, FUT5, FUT9, FZD5, G0S2, G6PC2, GADD45B, GALK1, GAS1, GATA2, GATM, GBP1, GDAP1, GDF15, GFER, GFPT1, GGA1, GGA2, GIGYF2, GJD2, GK2, GKN1, GLOD4, GLP2R, GLRX2, GLUL, GMEB1, GMPR, GNA12, GNAT1, GNB2, GNL3L, GNRH1, GOLGB1, GON4L, GP6, GPD1, GPLD1, GPM6B, GPR107, GPR162, GPR171, GPR183, GPR19, GPR20, GPR3, GPR31, GPR37, GPR63, GPSM3, GPX4, GRAMD1B, GRAMD1C, GRAMD4, GRAP, GRHL2, GRK5, GRM3, GRP, GRPR, GRWD1, GSTA3, GSTCD, GSTZ1, GTF2A1, GTF2F1, GTF2F2, GTF2H4, GTF3C4, GUCY2C, GUCY2F, GUK1, GZMB, H6PD, HAS2, HCFC1, HCLS1, HDAC11, HDC, HDLBP, HEATR1, HERC4, HERC5, HERC6, HES1, HES2, HEY2, HIGD1B, HINFP, HIPK2, HIVEP3, HLA-DOA, HLA-DQB2, HLTF, HMG20A, HNF4G, HNRNPL, HOMER1, HOXA2, HOXB13, HOXB6, HOXC11, HOXC13, HOXD1, HP, HPGD, HPS6, HSD17B14, HSD17B6, HSP90AB1, HSPA4L, HSPA6, HSPB3, HSPB8, HSPE1, HTN1, HTR1D, HTR3B, HTT, ICAM4, ICMT, IER5, IFI35, IFI44L, IFITM2, IFNA1, IFNA10, IFNA2, IFNA5, IFNA8, IFRD1, IFT88, IGFBP1, IGHMBP2, IKBKB, IKBKG, IKZF4, IL1B, IL1RAPL1, IL21, IL23A, IL26, IL33R, IL5RA, IL7R, IL9, ING1, INPP4A, INSIG2, INSR, INTS3, INTS5, IQCB1, IRF5, ISLR, ISOC2, ITGA1, ITGB3BP, ITGB8, ITIH5, ITPA, ITPR2, IVD, JAG1, JARID2, KCNB2, KCNC2, KCND3, KCNJ1, KCNK13, KCNS3, KCNV2, KDELR1, KDM2A, KDM5A, KERA, KIF13B, KIF1B, KIF25, KIF2A, KIF3B, KLF10, KLF12, KLF15, KLF6, KLHL21, KLK10, KLK12, KRIT1, KRT23, KRT32, KRT38, KRT4, KRT5, KRT75, L1CAM, LAIR1, LALBA, LAMC1, LAMC2, LAMP3, LANCL1, LASP1, LBP, LBX1, LECT2, LENEP, LEP, LGALS14, LGI2, LIM2, LIPG, LLPH, LMCD1, LMOD1, LONRF3, LOX, LPIN1, LRP1, LRP1B, LRRC3, LRRC61, LRRTM4, LRTM1, LSM14A, LSM2, LUM, LUZP1, LYZL6, MACF1, MADD, MAGEA8, MAGEB2, MALL, MAMLD1, MAP2K6, MAP3K11, MAP3K8, MAP4, MAP4K3, MAP4K5, MAPKAP1, MARK4, MAX, MB, MBD5, MBOAT2, MC1R, MCM4, MCPH1, MCRS1, MDFIC, MDM4, MDN1, MED24, MED9, MEP1A, METTL1, METTL3, METTL8, MFAP4, MFN1, MFSD6, MGAT4A, MIF, MKLN1, MKNK2, MLEC, MLNR, MMP10, MMP20, MMP24, MMP9, MMRN2, MOG, MOGAT2, MORC1, MOS, MPHOSPH9, MPP1, MPP3, MRM1, MRPL24, MRPL33, MRPS28, MS4A12, MS4A5, MSH4, MSN, MTAP, MTX2, MUL1, MVP, MX2, MXRA5, MXRA7, MYL7, MYOT, MYOZ1, MYT1L, NAALADL1, NACC2, NAE1, NAP1L1, NAPA, NAPG, NCK2, NCKIPSD, NDN, NDP, NDRG1, NDRG2, NDUFA13, NDUFS7, NECAB2, NECAP2, NEDD4L, NEFH, NEFM, NENF, NFX1, NFYC, NHLH2, NID1, NID2, NIPAL3, NKTR, NLGN1, NME4, NOL12, NOL6, NOL8, NOL9, NOP16, NOP2, NOTCH1, NOX3, NPC1L1, NPFFR1, NPTX1, NPTX2, NPY5R, NQO1, NR0B2, NR2E3, NR4A2, NR6A1, NRBF2, NRL, NRP2, NUCKS1, NUDT2, NUP160, NUP210, NVL, NYX, OAS2, OCA2, OCEL1, OGDH, OGG1, OLAH, OLFM4, OMD, ONECUT2, OPCML, OR10H2, OR11A1, OR12D2, OR1A2, OR2S2, OR3A3, ORM1, OSGEP, OTOR, OVOL1, OVOL2, OXCT1, P2RX1, P2RY4, PA2G4, PAM, PANX1, PARN, PARP11, PARP3, PARP6, PCCA, PCCB, PCDHB3, PCID2, PCLO, PCM1, PDCD1LG2, PDE4B, PDE4DIP, PDE7B, PDE8B, PDHA1, PDHA2, PDLIM3, PDPN, PDXK, PDZD2, PDZK1, PECR, PEF1, PEG3, PELI1, PEX3, PEX7, PFAS, PFKL, PGK2, PGPEP1, PHB1, PHC3, PHF14, PHF7, PHKA2, PHKG2, PHLDA3, PHOX2B, PI15, PID1, PIGQ, PIK3CD, PIK3IP1, PIP4K2A, PIP5K1A, PIWIL1, PKP4, PLA2G3, PLA2G4C, PLCB4, PLCG2, PLCL1, PLEKHM1, PLEKHO2, PLK2, PMP2, PNLIPRP2, POLD2, POLDIP3, POLG2, POLR2C, POLR3G, PON3, POP5, POU4F2, PPA2, PPAT, PPCDC, PPEF1, PPFIA1, PPFIA3, PPIE, PPP1R14D, PPP2R3A, PPP3CB, PPP4C, PPP4R2, PPY, PQBP1, PRDX4, PRKACG, PRKAR2B, PRKCD, PRKD1, PRKDC, PRKG2, PRMT2, PROM1, PROZ, PRPH2, PRR3, PRRX1, PRSS2, PRSS3, PSD, PSD3, PSMA5, PSMB10, PSMD13, PSMD9, PSTPIP2, PTGFR, PTGS2, PTH, PTK6, PTPN21, PTPN4, PTPRM, PTPRN2, PTPRR, PTPRT, PTX3, PXN, QPRT, RAB1B, RAB25, RABEPK, RAD54L, RAG1, RAI2, RALBP1, RANBP10, RAP2C, RAPGEF6, RASA2, RASGRP3, RBM25, RBM5, RBM6, RBX1, RCAN1, RCN2, RDH16, RECQL, REEP1, RFC4, RFC5, RFK, RGL1, RGS14, RGS16, RHCG, RHOH, RIC8B, RIF1, RLN1, RLN2, RMND1, RNF10, RNF115, RNF125, RNF138, RNF167, RNPEPL1, ROBO4, ROR1, ROS1, RPAIN, RPGRIP1, RPH3A, RPL39L, RPL6, RPRD1A, RPS14, RPS15, RPS6, RPS6KA5, RPS6KB2, RRAGB, RRH, RRN3, RRP12, RRP8, RSU1, RUFY2, RUNDC3A, RUVBL2, RYR2, S100A11, S100P, SAE1, SAG, SAGE1, SAMD4B, SAP30L, SARDH, SAXO6, SCAMP4, SCEL, SCGB2A1, SCGN, SCN11A, SCN3B, SCRG1, SCRIB, SCUBE2, SDS, SEC14L3, SELP, SEMA7A, SENP2, SERPINB4, SERPINC1, SERPING1, SESN1, SFXN1, SGCD, SGPP1, SH3BGR, SH3BP1, SH3BP5, SH3YL1, SHBG, SIGLEC6, SIX3, SKIL, SLA, SLC11A1, SLC12A1, SLC13A3, SLC16A2, SLC17A6, SLC18A1, SLC19A3, SLC24A2, SLC25A10, SLC25A13, SLC25A14, SLC25A15, SLC25A21, SLC25A28, SLC25A37, SLC26A4, SLC28A2, SLC29A1, SLC2A10, SLC2A5, SLC30A10, SLC35C1, SLC38A3, SLC38A4, SLC39A2, SLC39A7, SLC47A1, SLC48A1, SLC5A1, SLC5A12, SLC6A15, SLC6A20, SLC7A11, SLC7A5, SLCO2B1, SMARCC2, SMC5, SMCHD1, SMPD3, SMYD3, SNAI1, SNAI2, SNCA, SNIP1, SNN, SNRNP35, SNRPA1, SNRPD2, SNX15, SNX24, SOBP, SOCS2, SON, SORD, SOX30, SP100, SPAG16, SPATA1, SPATA2, SPCS3, SPINK1, SPMAP2, SPP2, SPRR3, SPRY1, SPTA1, SPTB, SREBF2, SRGAP3, SS18L1, SSNA1, SST, SSX2IP, STAG1, STARD13, STAT5A, STAT6, STIP1, STK25, STMN4, STOM, STX17, STXBP2, SULT2A1, SUMO3, SUPV3L1, SUV39H1, SUV39H2, SVIL, SYN1, SYNGR4, SYNPO2L, SYT12, TACR2, TACSTD2, TAF1, TAF13, TAF7L, TAOK1, TARP, TAS2R16, TAS2R3, TAS2R4, TAS2R7, TAS2R8, TATDN2, TBC1D10B, TBC1D22B, TBC1D4, TBC1D8B, TBC1D9B, TBCA, TBCCD1, TBCE, TBL1Y, TBL3, TBX10, TCF20, TCF4, TCF7, TCHH, TCN1, TCP11L1, TCTN2, TEX13A, TEX13B, TEX2, TEX264, TFB1M, TFCP2L1, TFEB, TFF2, TFIP11, TFPI2, TFR2, TFRC, TGM2, TGM4, THADA, THAP3, THAP7, THAP9, THRB, TIAL1, TIAM2, TIGD6, TIMM8A, TLL1, TLX3, TM4SF20, TM4SF4, TMCC1, TMED3, TMEM109, TMEM115, TMEM135, TMEM151B, TMEM161A, TMEM184B, TMEM50B, TMEM53, TMLHE, TMOD2, TMPRSS6, TNFRSF10C, TNFRSF10D, TNFRSF8, TNFSF4, TNIK, TNK1, TNKS, TNNC1, TNNI3, TNP1, TOM1, TOM1L2, TOP3A, TPD52L2, TPM3, TPST2, TPX2, TRA2B, TRADD, TRAF3IP3, TRAF5, TRAK1, TRAM2, TRAPPC10, TRAPPC2L, TREH, TRIB1, TRIM10, TRIM14, TRIM52, TRIM62, TRIM68, TRIM9, TRIP11, TRPC1, TRPC3, TRPC4AP, TRPM1, TSC1, TSC22D1, TSC22D3, TSHB, TSKU, TSLIG2, TSPAN13, TSPAN14, TTC22, TTC38, TTC39A, TTC4, TTLL5, TTPA, TUBB6, TUBGCP2, TULP2, TWF1, TWSG1, TXLNA, U2AF1, UBAC1, UBAP2L, UBE2B, UBE2L6, UBE3C, UBFD1, UBQLN3, UGCG, UGT2A3, UGT2B4, ULBP2, UMOD, UNC45A, UNC93A, UPF2, UPF3A, UPK2, USH2A, USP21, USP34, USP48, USP53, UST, UTP3, UTRN, UVRAG, UXS1, VAMP1, VAMP5, VANGL1, VAPB, VASH1, VASP, VAV2, VAV3, VDAC3, VEZT, VGLL1, VHL, WASF1, WBP4, WDR18, WDR19, WDR55, WDR6, WDR77, WDR91, WFDC1, WNT5B, WWC3, XAF1, XPC, XPNPEP2, YBX1, ZBTB5, ZBTB7B, ZC3H14, ZCCHC14, ZDHHC14, ZDHHC4, ZEB2, ZER1, ZFP37, ZIC1, ZIC4, ZMAT3, ZMAT5, ZNF132, ZNF195, ZNF214, ZNF227, ZNF23, ZNF234, ZNF287, ZNF3, ZNF334, ZNF415, ZNF440, ZNF442, ZNF451, ZNF507, ZNF516, ZNF549, ZNF573, ZNF606, ZNF623, ZNF667, ZNF671, ZNF7, ZNF710, ZNF747, ZNF750, ZNF764, ZSCAN5A, ZWINT, ZZEF1
